Gene lists read by software from the paper's tables and supplementary files (Rummagene). Names were converted to human gene symbols, whatever the organism studied; row order is not kept.

Genes (10): CD274, CEACAM1, IFITM1, MYC, OAS3, PSMB8, PSMB9, SOX10, TAP1, TAP2
Column: 13046_2022_2529_MOESM5_ESM.xlsx-Sheet1-Supplementary_Table_S3
Caption: SDS-PAGE was performed with **3**  Additional file 5: Supplementary Table S3. Antibodies used in quantitative western blot analysis

Genes (6): CD83, HLA-B, IL1R1, MAP3K1, TP53, TRAF3
Column: 13046_2022_2529_MOESM9_ESM.xlsx-Foglio1-Unnamed_44
Caption: in the guadecitabine signature were significant in a Cox proportional hazards model (Suppl. Table S**7**)  Additional file 9 Supplementary Table S7. Prognostic significance of genes in the guadecitabine and JQ1 immune-related signatures in the Cancer Genome Atlas (TCGA) melanoma dataset

Genes (5): CREBBP, IL24, MR1, PLA2G6, TNFSF11
Column: 13046_2022_2529_MOESM9_ESM.xlsx-Foglio1-Unnamed_45

Genes (5): ATF1, HLA-DRB4, IRAK1, MS4A2, TNFRSF13C
Column: 13046_2022_2529_MOESM9_ESM.xlsx-Foglio1-Unnamed_46

Genes (31): BAGE, CT45A1, CTAG1B, CTAGE1, CTCFL, DDX43, GAGE1, MAGEA1, MAGEA12, MAGEA3, MAGEA4, MAGEB2, MAGEC1, MAGEC2, PASD1, PBK, PNMA1, PRAME, PRM1, ROPN1, SEMG1, SPA17, SPACA3, SPANXB1, SPO11, SSX1, SSX4, SYCP1, TMEFF2, TPTE, TTK
Column: 13046_2022_2529_MOESM6_ESM.xlsx-1-Cancer_testis_genes-Unnamed_1
Caption: the modulatory effects induced by the drugs on the 21 functional classes (Suppl. Table S**4**)  Additional file 6: Supplementary Table S4. Modulation of immune-related genes belonging to 21 functional classes by epigenetic drugs. Sheets # to #21

Genes (48): ALCAM, CD164, CD44, CD47, CD63, CD81, CD84, CD9, CD99, CDH1, CDH5, CEACAM1, CEACAM6, CEACAM8, CLEC4A, CLEC5A, EPCAM, FN1, ICAM1, ICAM2, ICAM3, ICAM4, ITGA1, ITGA2, ITGA2B, ITGA4, ITGA5, ITGA6, ITGAE, ITGAL, ITGAM, ITGAX, ITGB1, ITGB2, ITGB3, ITGB4, JAM3, JAML, MCAM, NCAM1, PECAM1, SELE, SELL, SELPLG, SIGLEC1, THBS1, THY1, VCAM1
Column: 13046_2022_2529_MOESM6_ESM.xlsx-2-Adhesion_molecules-Unnamed_2

Genes (18): BTLA, CD200, CD274, CD276, CD28, CD40, CD40LG, CD80, CD86, CTLA4, HAVCR2, ICOS, ICOSLG, LAG3, PDCD1, PDCD1LG2, PVR, TIGIT
Column: 13046_2022_2529_MOESM6_ESM.xlsx-3-Costimulatory_molecules-Unnamed_1

Genes (25): CD14, CD163, CD207, CD209, CD68, CHIT1, CLEC4C, CLEC6A, CLEC7A, COLEC12, CYBB, HAMP, LBP, MARCO, MFGE8, MRC1, MSR1, MST1R, NCF4, NRP1, SLC11A1, TFRC, THBD, TREM1, TREM2
Column: 13046_2022_2529_MOESM6_ESM.xlsx-4-Myeloid-related-Unnamed_1

Genes (42): CD160, CD244, CD247, CD38, CD3D, CD3E, CD3G, CD4, CD53, CD58, CD6, CD7, CD8A, CD8B, CD96, CTSW, DPP4, ENTPD1, GNLY, GZMA, GZMB, GZMH, GZMK, GZMM, KIR3DL1, KIR3DL2, KIR3DL3, KLRB1, KLRC1, KLRC2, KLRD1, KLRF1, KLRG1, KLRK1, LAIR2, LCP1, NCR1, POLR1G, PRF1, PTGDR2, SPN, TARP
Column: 13046_2022_2529_MOESM6_ESM.xlsx-5-T_NK_related_genes-Unnamed_1

Genes (89): CKLF, CSF1, CSF1R, CSF2, CSF2RB, CSF3, CSF3R, CXCL8, EBI3, FLT3LG, GPI, IL10, IL10RA, IL11, IL11RA, IL12A, IL12B, IL12RB1, IL12RB2, IL13, IL13RA1, IL13RA2, IL15, IL15RA, IL16, IL17A, IL17B, IL17F, IL17RA, IL17RB, IL18, IL18R1, IL18RAP, IL19, IL1A, IL1B, IL1R1, IL1R2, IL1RAP, IL1RAPL2, IL1RN, IL2, IL21, IL21R, IL22, IL22RA1, IL22RA2, IL23A, IL23R, IL24, IL25, IL26, IL27, IL2RA, IL2RB, IL2RG, IL3, IL32, IL33R, IL34, IL36R, IL3RA, IL4, IL4R, IL5, IL5RA, IL6, IL6R, IL6ST, IL7, IL7R, IL9, IRAK1, IRAK2, IRAK4, JAK1, JAK2, JAK3, LIF, MIF, OSM, SIGIRR, SPP1, STAT1, STAT2, STAT3, STAT4, STAT5B, STAT6
Column: 13046_2022_2529_MOESM6_ESM.xlsx-6-Cytokine_genes-Unnamed_1

Genes (46): ADA, AICDA, BLNK, BST1, BST2, CD19, CD2, CD22, CD24, CD33, CD34, CD36, CD37, CD48, CD5, CD79A, CD79B, CD83, FCER1A, FCER1G, FCER2, FCGR1A, FCGR2A, FCGR2B, FCGR3A, IGLL1, LILRA1, LILRA4, LILRA5, LILRB1, LILRB2, LILRB3, LTF, LY9, MME, MS4A1, MS4A2, PLA2G6, PRG2, PTPRC, RAG1, SH2B2, SH2D1A, SLAMF1, SLAMF6, SLAMF7
Column: 13046_2022_2529_MOESM6_ESM.xlsx-7-Immune_lineage_different-Unnamed_1

Genes (41): A2M, ADORA2A, AMBP, ANP32B, ANXA1, APOE, CAMP, CHUK, CRP, F2RL1, IKBKB, IKBKE, IKBKG, IRGM, LRP1, MEFV, NFKB1, NFKB2, NFKBIA, NLRP3, NOD1, NOD2, NOS2, PLA2G1B, POU2AF1, PTGS2, PYCARD, REL, RELA, RELB, RIGI, RIPK2, S100A12, S100A7, S100A8, S100B, SAA1, SBNO2, SPINK5, TBK1, TXNIP
Column: 13046_2022_2529_MOESM6_ESM.xlsx-8-Inflammation-related_genes-Unnamed_1

Genes (36): CD27, CD70, LTA, LTB, LTBR, TANK, TNF, TNFAIP3, TNFRSF10B, TNFRSF10C, TNFRSF11A, TNFRSF11B, TNFRSF12A, TNFRSF13B, TNFRSF13C, TNFRSF14, TNFRSF17, TNFRSF18, TNFRSF1A, TNFRSF1B, TNFRSF4, TNFRSF8, TNFRSF9, TNFSF10, TNFSF11, TNFSF12, TNFSF13, TNFSF13B, TNFSF14, TNFSF15, TNFSF18, TNFSF4, TNFSF8, TRAF2, TRAF3, TRAF6
Column: 13046_2022_2529_MOESM6_ESM.xlsx-9-TNF_TNFR-related_genes-Unnamed_1

Genes (25): IFI16, IFI27, IFI35, IFIH1, IFIT1, IFIT2, IFITM1, IFITM2, IFNA1, IFNA17, IFNA2, IFNA7, IFNA8, IFNAR1, IFNAR2, IFNB1, IFNG, IFNGR1, IFNL1, IFNL2, ISG15, ISG20, MAVS, MX1, OAS3
Column: 13046_2022_2529_MOESM6_ESM.xlsx-10-Type_I_II_III_IFN_genes-Unnamed_1

Genes (19): CD180, ECSIT, LY86, LY96, MYD88, TICAM1, TICAM2, TIRAP, TLR1, TLR10, TLR2, TLR3, TLR4, TLR5, TLR6, TLR7, TLR8, TLR9, TOLLIP
Column: 13046_2022_2529_MOESM6_ESM.xlsx-11_TLR_genes-Unnamed_1

Genes (50): AIRE, ATF1, ATF2, BATF, BMI1, CEBPB, CREB1, CREB5, CREBBP, EGR1, EGR2, ELK1, EOMES, EP300, ETS1, FOS, FOXJ1, FOXP3, GATA3, GTF3C1, HMGB1, ILF3, IRF1, IRF2, IRF3, IRF4, IRF5, IRF7, IRF8, MAF, MEF2C, MNX1, NFATC1, NFATC2, NFATC3, NFATC4, PAX5, POU2F2, PPARG, RORA, RORC, RUNX1, RUNX3, TAL1, TBX21, TCF7, TFE3, TFEB, TP53, ZNF205
Column: 13046_2022_2529_MOESM6_ESM.xlsx-12_transcriptional_regulation-Unnamed_1

Genes (37): CD1A, CD1B, CD1C, CD1D, CD1E, CD74, CTSS, HLA-A, HLA-B, HLA-C, HLA-DMA, HLA-DMB, HLA-DOB, HLA-DPA1, HLA-DPB1, HLA-DQA1, HLA-DQB1, HLA-DRA, HLA-DRB3, HLA-DRB4, HLA-E, HLA-G, MICA, MICB, MR1, NLRC5, PSMB10, PSMB7, PSMB8, PSMB9, PSMD7, TAP1, TAP2, TAPBP, UBC, ULBP2, USP9Y
Column: 13046_2022_2529_MOESM6_ESM.xlsx-13-HLA-Class_I_II_APM_genes-Unnamed_1

Genes (30): C1QA, C1QB, C1QBP, C1R, C1S, C2, C3, C3AR1, C4B, C4BPA, C5, C6, C7, C8A, C8B, C8G, C9, CD46, CD55, CD59, CFB, CFD, CFI, CFP, CR1, CR2, MASP1, MASP2, MBL2, SERPING1
Column: 13046_2022_2529_MOESM6_ESM.xlsx-14-Complement_related_genes-Unnamed_1

Genes (58): CCL1, CCL11, CCL13, CCL14, CCL15, CCL16, CCL17, CCL18, CCL19, CCL2, CCL20, CCL21, CCL22, CCL23, CCL24, CCL25, CCL26, CCL27, CCL28, CCL3, CCL3L1, CCL4, CCL5, CCL7, CCL8, CCR1, CCR2, CCR3, CCR4, CCR5, CCR6, CCR7, CCR9, CCRL2, CMKLR1, CX3CL1, CX3CR1, CXCL1, CXCL10, CXCL11, CXCL12, CXCL13, CXCL14, CXCL16, CXCL2, CXCL3, CXCL5, CXCL6, CXCL9, CXCR1, CXCR2, CXCR3, CXCR4, CXCR5, CXCR6, PPBP, XCL2, XCR1
Column: 13046_2022_2529_MOESM6_ESM.xlsx-15-chemokines_and_receptors-Unnamed_1

Genes (27): ATG10, ATG12, ATG16L1, ATG5, ATG7, ATM, BAX, BCL10, BCL2, BCL2L1, BCL6, BID, BIRC5, CARD11, CARD9, CASP1, CASP10, CASP3, CASP8, CCND3, CDK1, CDKN1A, CLU, CYFIP2, DOCK9, FADD, FAS
Column: 13046_2022_2529_MOESM6_ESM.xlsx-16-Survival_apoptosis-Unnamed_1

Genes (46): ABL1, AKT3, AXL, BLK, BTK, DUSP4, DUSP6, FLT3, FYN, HCK, HRAS, INPP5D, ITK, KIT, LCK, LTK, LYN, MAP2K1, MAP2K2, MAP2K4, MAP3K1, MAP3K5, MAP3K7, MAP4K2, MAPK1, MAPK11, MAPK14, MAPK3, MAPK8, MAPKAPK2, MERTK, NOTCH1, PIK3CD, PIK3CG, PRKCD, PRKCE, REPS1, RPS6, RRAD, SERPINB2, SH2D1B, SOCS1, SYK, TXK, TYK2, ZAP70
Column: 13046_2022_2529_MOESM6_ESM.xlsx-17-Intracellular_signaling-Unnamed_1

Genes (6): ENG, SMAD2, SMAD3, TAB1, TGFB1, TGFB2
Column: 13046_2022_2529_MOESM6_ESM.xlsx-19-TGF_beta_pathway-Unnamed_2

Genes (6): IGF1R, IGF2R, PDGFC, PDGFRB, VEGFA, VEGFC
Column: 13046_2022_2529_MOESM6_ESM.xlsx-20-Growth_factors_and_receptors-Unnamed_2

Genes (41): ABCB1, APP, CMA1, COL3A1, CTSG, CTSH, CTSL, CYLD, DEFB1, DMBT1, ELANE, EWSR1, F12, F13A1, FEZ1, FPR2, FUT5, FUT7, HSD11B1, ITCH, LAMP1, LAMP2, LAMP3, LCN2, LGALS3, LRRN3, MPPED1, MUC1, NEFL, NUP107, PIN1, PLAU, PLAUR, PMCH, PSEN1, PSEN2, SMPD3, ST6GAL1, SYT17, TPSAB1, YTHDF2
Column: 13046_2022_2529_MOESM6_ESM.xlsx-21-Unclassified-Unnamed_1

Genes (67): ACE2, ALDH1A2, ANLN, B4GALNT1, CAB39L, CAMP, CAT, CR1L, CREBBP, CTLA4, E2F3, EFNA3, EFNA4, EFNA5, EGF, FGF2, FOS, HGF, HIF1A, HOXA9, IFNG, IKBKB, IL10RA, IL1A, IL1B, IL1RN, IL6, INSR, JUN, KDM5A, MAP4K4, MITF, MYC, MYCN, NEUROG1, NLRX1, NPC2, NUPR1, OSM, PPARG, PPARGC1A, PPARGC1B, PPP2R5C, PRKAA2, PRKCD, PTH, RBM5, RICTOR, RPTOR, SCAP, SIRT1, SMAD3, SMAD7, SMARCA4, SOX4, SP1, SREBF2, STAT1, STAT3, TBX2, TGFB1, TIMP3, TLR7, TNF, TNFSF11, TP53, ZFP36
Column: 13046_2022_2529_MOESM8_ESM.xlsx-Foglio1-Unnamed_3
Caption: UR analysis, based on p values and activation Z scores (Suppl. Table S**6**)  Additional file 8: Supplementary Table S6. Upstream Regulator analysis on differentially expressed genes in drug-treated vs untreated cell lines VRG100 and CST30

Genes (63): ABCB6, ALDH2, ATF4, BDNF, BNIP3L, CD44, CDKN1A, CDKN2A, CHUK, CLPP, EDN1, EIF4E, EP400, ERBB2, F2, FOXM1, HSF1, IDO1, IKBKB, INSIG2, INSR, KDM1A, KDM5A, KDM5B, LAMTOR1, LGALS1, LIN9, MAP4K4, MEF2C, MFSD2A, MITF, MKNK1, MYC, MYCN, MYOCD, MYOD1, NPC2, NR1D1, NUPR1, PAEP, PGR, PTGER2, RABL6, RICTOR, RPTOR, SAFB, SCAP, SH3TC2, SMARCB1, SPRY1, SREBF2, SRF, STK11, TBX2, TBX3, TBX5, TCF3, TGFB1, TLR7, TP53, TWIST1, UCP1, ZBED6
Column: 13046_2022_2529_MOESM8_ESM.xlsx-Foglio1-Unnamed_11

Genes (63): AGT, ATF4, BDNF, BNIP3L, BRD4, CAB39L, CCND1, CDKN1A, CDKN2A, CIC, CLPP, CTSG, E2F1, ELOVL5, EP400, F2, FOXM1, HNF1B, IFNA2, IFNB1, IFNG, IFNL1, IKZF3, IL1RN, IL5, INSIG1, INSIG2, INSR, IRF3, IRF7, KDM1A, KDM5A, KRAS, LIN9, MAP4K4, MAPK1, MYC, MYCN, NFE2L2, NR4A1, OSM, PTGER2, RABL6, RB1, RICTOR, SAFB, SCAP, SMARCA4, SOCS1, SPDEF, SPTLC2, SREBF1, SREBF2, STAT1, TBX2, TEAD2, TEAD3, TGFB1, TRIB3, TRIM24, XBP1, YAP1, ZNF217
Column: 13046_2022_2529_MOESM8_ESM.xlsx-Foglio1-Unnamed_19

Genes (60): ABL1, AGT, ALDH2, AR, ARNT, ATF4, BMP6, BMP7, C2CD5, CD38, CDH1, CDK19, CEBPB, CLPP, CNTF, COL18A1, CTBP1, CTNNB1, CTSG, CUL1, DGCR8, DICER1, EDN1, EP400, F2R, FGF1, FHIT, GLI1, IDO1, INSIG1, IRS2, KLF4, LONP1, MAPK8IP1, MITF, MRTFB, NEUROG1, NEUROG3, NLRP3, NR1H2, NR1H3, OSM, OTX2, POR, RET, RIPK2, SGK1, SKIL, SOCS1, STAT4, STAT5A, TEAD1, TEAD2, TEAD3, TEAD4, TET2, TGFB1, TRAP1, UCP1, YAP1
Column: 13046_2022_2529_MOESM8_ESM.xlsx-Foglio1-Unnamed_27

Genes (55): BNIP3L, CASR, CDH1, CDKN1A, CDKN2A, COMMD1, CSF1, CSF2, CTLA4, E2F1, E2F3, EDN1, ELAVL1, EP400, ERBB2, ESR1, F2, FOXM1, HGF, HIF1A, IFNA2, IFNB1, IFNG, IKZF1, IKZF3, IL1A, IL27, IL3, INS, IRF3, KDM1A, KDM5B, KLF3, MAPK1, MITF, NLRP3, NUPR1, PAX5, PRKAA1, PTGER2, RABL6, RB1, RBL1, RBL2, RPS15, S100A6, SP1, SREBF1, STAT1, TBX2, TGFB1, TGFB3, TNF, TRIM24, YAP1
Column: 13046_2022_2529_MOESM8_ESM.xlsx-Foglio1-Unnamed_35

Genes (50): CCL20, CD14, CD74, CD96, CFB, CFI, CT45A1, CTAG1B, CTCFL, CTLA4, CTSW, CXCL11, DDX43, DPP4, F2RL1, FCER1G, IFI27, IL10, IL11, IL13RA2, IL17B, IL17RB, IL18, IL1A, IL1B, IL24, IL2RB, IL2RG, INPP5D, ITGB4, LAMP3, LCN2, LY9, MAGEB2, MAGEC2, MST1R, PECAM1, PIK3CG, POU2F2, PRF1, RORC, SAA1, SLAMF1, SPN, SSX1, SSX4, TNF, TNFRSF10C, TREM2, ZAP70
Column: 13046_2022_2529_MOESM7_ESM.xlsx-1-RANKED_by_GUA_UPREG-Unnamed_2
Caption: NanoString Cancer Immune panel and compared to the effects of single drugs (Suppl. Table S**5**)  Additional file 7: Supplementary Table S5. Immune-related gene modulation by epigenetic drugs and by combinatorial treatments

Genes (50): ABCB1, ALCAM, C3, CD14, CD1D, CD274, CD70, CD96, CFD, CFI, CXCL8, CXCR4, DMBT1, F2RL1, FEZ1, GZMB, HLA-DMB, HLA-DPB1, HLA-DQB1, HLA-DRA, HLA-DRB3, IL10RA, IL11, IL15, IL15RA, IL1A, IL1B, IL21R, IL7R, ITGA2B, ITGAX, KLRC2, KLRK1, LAMP3, MAGEC2, NEFL, NOD2, PDGFC, S100A7, SELL, SERPINB2, SERPING1, SPP1, TGFB1, TLR5, TMEFF2, TNFRSF11A, TNFRSF1B, TNFSF10, TREM1
Column: 13046_2022_2529_MOESM7_ESM.xlsx-2-RANKED_by_GIV_UPREG-Unnamed_2

Genes (50): ABCB1, AIRE, ALCAM, ATG12, ATM, BAGE, C6, C8B, CCR3, CD1A, CD1C, CD1D, CD24, CD8A, CLEC5A, CR1, CT45A1, CX3CR1, CXCL2, CXCL3, CXCL5, CXCL8, CXCR4, EGR1, EGR2, FPR2, FUT5, HCK, IL11, IL2RA, IRF7, ITGB3, KIR3DL1, KLRG1, MAF, MAGEA1, NEFL, PNMA1, S100B, SOCS1, TLR10, TLR8, TLR9, TMEFF2, TNF, TNFRSF12A, TNFRSF17, TNFRSF8, TNFRSF9, TXNIP
Column: 13046_2022_2529_MOESM7_ESM.xlsx-3-RANKED_by_JQ1_UPREG-Unnamed_2

Genes (50): BATF, BST2, C1R, C1S, CASP1, CCL17, CCL2, CCR1, CD36, CD74, CD96, CDH1, CEACAM1, CFD, CSF1, CTSS, F12, FAS, FCER1G, FLT3LG, ICAM3, IFI27, IFIT1, IFITM1, IFITM2, IKBKE, IL12A, IL12RB2, IL16, IL6, IL7, INPP5D, KLRC2, KLRK1, LIF, MUC1, MX1, NFATC1, NFATC4, OAS3, PDCD1LG2, PPARG, PSMB8, SERPING1, SLAMF7, TLR1, TLR3, TNFRSF10C, TNFSF12, TNFSF13
Column: 13046_2022_2529_MOESM7_ESM.xlsx-4-RANKED_by_JQ1_DOWNREG-Unnamed_2

Genes (50): ABCB1, AMBP, BATF, C1S, C8B, CCL18, CCL20, CCR4, CD207, CD27, CD274, CD3D, CSF3R, CT45A1, CXCL2, EGR1, FOS, FOXJ1, GATA3, GNLY, GZMB, HLA-DPB1, IL12B, IL13, IL15, IL18R1, IL1R2, IL21R, IL2RB, IL5, IRF8, ITGA2B, JAML, KIT, LAG3, LAMP3, LTA, LYN, MAGEA1, MAGEC2, MS4A2, NOD2, PPARG, RORC, SELPLG, SPINK5, SPP1, SSX1, STAT4, TNFRSF13C
Column: 13046_2022_2529_MOESM7_ESM.xlsx-5-RANKED_BY_GSK126_UPREG-Unnamed_2

Paper: PMC9670381
